Paper: PMC12208334
Source: Rummagene, which extracts columns of genes from supplementary tables. Genes are given as human symbols even where the study used another organism, and not in the table's order.

Column: mmc1.pdf-5-Names; mmc2.pdf-27-Names
Genes (10): NR4A1, PRDM14, NKX2-5, RAD51, ADAM10, INTS3, E2F1, INTS12, SRY, DDX5
